Paper: PMC3569850
Source: Rummagene, which extracts columns of genes from supplementary tables. Genes are given as human symbols even where the study used another organism, and not in the table's order.

Column: v1.xml-Table_1-Gene
Genes (24): APBA1, APBA2, APC, CACNA1G, CHFR, DAPK1, DCC, EDNRB, EPCAM, FHIT, GSTP1, KIF1A, MGMT, MLH1, MSH2, RASSF1, RASSF2, RECK, RUNX3, SFRP1, SFRP2, SFRP5, VHL, WIF1
